Paper: PMC8917716
Gene lists read by software from the paper's tables and supplementary files (Rummagene). Names were converted to human gene symbols, whatever the organism studied; row order is not kept.

Column: 13321_2022_Article_596.nxml--Clusters_C
Caption: for clusters according to their biological properties inferred by gene functions in them. Table **2**  Cluster name, number of genes, and COG categories for M. Tuberculosis gene clustersC1C2C3C4C5C6C7C8C9C10C11C12C13
Genes (9): C12orf57, C2, C3, C4A, C5, C6, C7, C9, SUPT20H

Column: 13321_2022_596_MOESM4_ESM.xlsx-Sheet1-Target_Cluster_C
Caption: et al. data [16], we evaluated additional drugs curated from the literature (Additional file **4**)  Additional file 4: Table S6. Ground truth and prediction of curated M. Tuberculosis inhibitors
Genes (8): C12orf57, C2, C3, C4A, C5, C6, C7, C9
